Paper: PMC11349988
Gene lists read by software from the paper's tables and supplementary files (Rummagene). Names were converted to human gene symbols, whatever the organism studied; row order is not kept.

Column: 41598_2024_71097_MOESM2_ESM.xlsx-S_Table1-Unnamed_1
Genes (136): AKT1S1, AMBP, ANGPT1, ANGPTL1, ANGPTL3, ARHGEF12, AXIN1, BACH1, BANK1, BCR, BGN, C1QA, CA13, CA14, CALCOCO1, CCL11, CCL5, CGA, CGB3, CHI3L1, CLEC1B, CLIP2, CNDP1, CNTNAP2, COL1A1, CPA1, CPA2, CPB1, CRKL, CRTAM, CTRC, CTSS, CXCL1, CXCL5, DAPP1, DPP10, EGF, EGFR, EIF4B, EIF4G1, ENPP2, FABP2, FAM3B, FAM3C, FGF19, FKBP5, FLT1, FLT4, FOXO1, FSTL3, FUCA1, GP6, GRN, HAVCR1, HCLS1, HGF, HSD11B1, IGF2R, IGFBP1, IKBKG, IL12B, IL17D, IL36R, INPPL1, ITGB1BP2, KIFBP, KIRREL2, KLK4, LAT, LPL, LRRN1, LYN, MANF, MAP4K5, MASP1, MATN2, MB, MEP1B, MFGE8, MGMT, MIF, MMP9, NAA10, NCS1, NEFL, NELL1, NFATC1, PCSK9, PLA2G10, PLAUR, PLXNA4, PLXNB3, PMVK, PPIB, PPP1R9B, PPY, PRDX5, PRSS2, PRTFDC1, PSG1, PSPN, PTPN1, PTPRF, PTX3, PVR, RARRES2, RSPO1, SCAMP3, SCG2, SH2B3, SIRT2, SMOC1, SNAP29, SNCG, SPARC, SPINK1, SPON1, SPP1, SRC, SSC4D, STK4, SULT1A1, TBCB, TIMP4, TNC, TNFRSF10A, TNFRSF11B, TNFSF10, TSHB, TXLNA, TXNDC15, USO1, VCAM1, VWA1, XG, YES1

Column: 41598_2024_71097_MOESM2_ESM.xlsx-S_Table2-Unnamed_2
Genes (1075): AARSD1, ABHD14B, ABL1, ACAA1, ACAN, ACE2, ACP6, ACTN4, ACVRL1, ADA, ADAM15, ADAMTS13, ADGRB3, ADGRE2, ADGRG1, ADGRG2, ADM, AFP, AGR2, AGR3, AGRP, AHCY, AIF1, AIFM1, AIMP1, AKR1B1, AKT1S1, ALCAM, ALDH1A1, ALDH3A1, ALPP, AMBP, AMIGO2, AMN, ANG, ANGPT1, ANGPT2, ANGPTL1, ANGPTL3, ANGPTL4, ANGPTL7, ANPEP, ANXA1, ANXA10, ANXA11, ANXA4, AOC1, AOC3, APBB1IP, APEX1, APLP1, APOM, APP, AREG, ARG1, ARHGAP1, ARHGAP25, ARHGEF12, ARNT, ARSA, ARSB, ARTN, ASAH2, ASGR1, ATG4A, ATP6AP2, ATP6V1D, ATP6V1F, AXIN1, AXL, AZU1, B4GALT1, B4GAT1, BACH1, BAG6, BAMBI, BANK1, BCAM, BCAN, BCL2L11, BCR, BGN, BID, BIRC2, BLVRB, BOC, BRK1, BST1, BST2, BTC, BTN3A2, C1QA, C1QTNF1, C2, CA1, CA12, CA13, CA14, CA2, CA3, CA4, CA5A, CA6, CA9, CADM3, CALCA, CALCOCO1, CALR, CAMKK1, CANT1, CAPG, CARHSP1, CASP2, CASP3, CBL, CBLN4, CCDC80, CCL11, CCL13, CCL14, CCL15, CCL16, CCL17, CCL18, CCL19, CCL2, CCL20, CCL21, CCL23, CCL24, CCL25, CCL27, CCL28, CCL3, CCL4, CCL5, CCL7, CCL8, CCN1, CCN5, CCT5, CD109, CD160, CD163, CD164, CD177, CD1C, CD200, CD200R1, CD207, CD209, CD22, CD244, CD27, CD274, CD28, CD2AP, CD300C, CD300E, CD300LF, CD300LG, CD302, CD33, CD38, CD4, CD40, CD40LG, CD46, CD48, CD5, CD58, CD59, CD6, CD63, CD69, CD70, CD74, CD79B, CD83, CD84, CD8A, CD93, CD99L2, CDC27, CDCP1, CDH1, CDH15, CDH17, CDH2, CDH3, CDH5, CDH6, CDHR2, CDHR5, CDKN1A, CDNF, CDON, CDSN, CEACAM1, CEACAM3, CEACAM5, CEACAM8, CERT1, CES1, CES2, CETN2, CFC1, CFHR5, CGA, CGB3, CHI3L1, CHIT1, CHL1, CHRDL2, CKAP4, CLEC10A, CLEC11A, CLEC14A, CLEC1A, CLEC1B, CLEC4A, CLEC4C, CLEC4D, CLEC4G, CLEC5A, CLEC6A, CLEC7A, CLIP2, CLMP, CLSPN, CLSTN1, CLSTN2, CLSTN3, CLUL1, CNDP1, CNPY2, CNTN1, CNTN2, CNTN4, CNTN5, CNTNAP2, COCH, COL18A1, COL1A1, COL4A1, COL9A1, COLEC12, COMP, COMT, CPA1, CPA2, CPB1, CPE, CPM, CPVL, CPXM1, CR2, CRADD, CRELD2, CRH, CRHBP, CRIM1, CRIP2, CRIPTO, CRISP2, CRKL, CRNN, CRTAC1, CRTAM, CRX, CSF1, CSF2RA, CSNK1D, CST3, CST5, CST6, CSTB, CTF1, CTRC, CTSC, CTSD, CTSF, CTSH, CTSL, CTSO, CTSS, CTSV, CTSZ, CX3CL1, CXADR, CXCL1, CXCL10, CXCL11, CXCL12, CXCL13, CXCL14, CXCL16, CXCL5, CXCL6, CXCL8, CXCL9, DAB2, DAG1, DAPP1, DCBLD2, DCN, DCTN1, DCTN2, DCTPP1, DDAH1, DDC, DDR1, DECR1, DEFA1, DEFB4A, DFFA, DGKZ, DIABLO, DKK3, DKKL1, DLK1, DLL1, DNAJB1, DNER, DPEP1, DPEP2, DPP10, DPP4, DPP6, DPP7, DRAXIN, DRG2, DSC2, DSG3, DSG4, DUSP3, ECE1, EDA2R, EDAR, EDIL3, EFEMP1, EFNA4, EGF, EGFL7, EGFR, EGLN1, EIF4B, EIF4G1, EIF5A, ELOA, ENAH, ENG, ENO2, ENPP2, ENPP7, ENTPD2, ENTPD5, ENTPD6, EPHA10, EPHA2, EPHB4, EPHB6, EPO, ERBB2, ERBB3, ERBB4, ERBIN, EREG, ERP44, ESAM, ESM1, EZR, F11, F7, FABP2, FABP4, FABP9, FADD, FAM3B, FAM3C, FAP, FAS, FASLG, FBP1, FCAR, FCER2, FCGR2A, FCGR3B, FCN2, FCRL1, FCRL3, FCRL5, FCRL6, FCRLB, FES, FETUB, FGF19, FGF2, FGFBP1, FGFR2, FGR, FHIT, FKBP1B, FKBP4, FKBP5, FKBP7, FLI1, FLRT2, FLT1, FLT3, FLT4, FOLR1, FOLR3, FOSB, FOXO1, FOXO3, FRZB, FSTL3, FUCA1, FURIN, FUS, FUT8, FXYD5, GAL, GALNT10, GALNT2, GALNT3, GALNT7, GAMT, GAS6, GBP2, GCG, GCNT1, GDF15, GDNF, GFER, GFRA2, GFRA3, GGA1, GGT5, GH2, GHRL, GKN1, GLB1, GLO1, GLRX, GNLY, GOPC, GP1BA, GP6, GPA33, GPC1, GPNMB, GRAP2, GRN, GSAP, GSTP1, GUSB, GZMA, GZMB, GZMH, HAGH, HAO1, HAVCR1, HAVCR2, HBQ1, HCLS1, HDGF, HEXA, HEXIM1, HGF, HLA-E, HMBS, HMOX1, HMOX2, HNMT, HPGDS, HS3ST3B1, HS6ST1, HSD11B1, HSP90B1, HSPB6, HSPG2, HTRA2, ICA1, ICAM1, ICAM2, ICAM3, ICAM4, ICAM5, ICOSLG, IDUA, IFI30, IFNG, IFNGR1, IFNGR2, IFNL1, IFNLR1, IGF1R, IGF2R, IGFBP1, IGFBP3, IGFBP6, IGFBP7, IGFBPL1, IGSF3, IKBKG, IKZF2, IL10, IL10RA, IL10RB, IL12B, IL12RB1, IL13, IL13RA1, IL15, IL16, IL17A, IL17C, IL17D, IL17F, IL17RA, IL17RB, IL18, IL1B, IL1R1, IL1R2, IL1RN, IL2, IL20RA, IL27, IL2RB, IL32, IL33, IL36R, IL3RA, IL4, IL4R, IL5, IL6, IL6R, IL7, IL7R, ILKAP, IMPA1, ING1, INHBC, INPP1, INPPL1, IQGAP2, IRAG2, IRAK1, IRAK4, IRF9, ISLR2, ITGA11, ITGA5, ITGA6, ITGAM, ITGAV, ITGB1, ITGB1BP1, ITGB1BP2, ITGB2, ITGB5, ITGB6, ITGB7, ITM2A, JAM2, JCHAIN, JUN, KAZALD1, KIFBP, KIR2DL3, KIR3DL1, KIRREL2, KIT, KITLG, KLB, KLK10, KLK11, KLK12, KLK13, KLK4, KLK6, KLRD1, KPNA1, KRT19, KYAT1, KYNU, L1CAM, LACTB2, LAG3, LAIR1, LAIR2, LAMA4, LAMP3, LAP3, LAT, LAT2, LAYN, LCN2, LEP, LEPR, LGALS7, LGMN, LHB, LIF, LIFR, LILRA5, LILRB1, LILRB2, LILRB4, LILRB5, LPL, LRIG1, LRP1, LRP11, LRRN1, LSP1, LTA, LTA4H, LTBP2, LTBP3, LTBR, LXN, LY75, LY9, LYAR, LYN, LYPD1, LYPD3, LYVE1, MAD1L1, MAEA, MAGED1, MANF, MANSC1, MAP2K6, MAP4K5, MAPT, MARCO, MASP1, MATN2, MATN3, MAX, MB, MBL2, MCFD2, MDGA1, MEGF9, MEP1B, MEPE, MERTK, MESD, MET, METAP1, METAP1D, METRNL, MFAP5, MFGE8, MGMT, MIA, MIF, MILR1, MLN, MMP10, MMP12, MMP2, MMP3, MMP7, MMP9, MOG, MPO, MRC2, MSLN, MSMB, MSR1, MVK, MYO9B, MYOC, NAA10, NAAA, NADK, NAMPT, NBL1, NBN, NCAM1, NCAN, NCF2, NCLN, NCR1, NCS1, NDRG1, NECTIN2, NECTIN4, NEFL, NELL1, NF2, NFATC1, NFATC3, NFKBIE, NGF, NID1, NID2, NINJ1, NMNAT1, NOMO1, NOS3, NOTCH1, NPDC1, NPM1, NPPB, NPPC, NPTXR, NPY, NQO2, NRP1, NRP2, NRTN, NT5C3A, NTF3, NTF4, NTRK2, NTRK3, NUB1, NUCB2, NUDT5, NXPH1, OMD, OMG, OPTC, OSM, OSMR, P4HB, PADI2, PAEP, PAG1, PAK4, PAM, PAMR1, PAPPA, PARK7, PARP1, PCDH1, PCDH17, PCOLCE, PCSK9, PDCD1, PDCD1LG2, PDGFC, PDGFRA, PDGFRB, PDP1, PEAR1, PEBP1, PECAM1, PFDN2, PFKM, PGF, PGLYRP1, PHOSPHO1, PI3, PIK3AP1, PILRA, PILRB, PLA2G10, PLA2G4A, PLA2G7, PLAUR, PLIN1, PLTP, PLXDC1, PLXNA4, PLXNB1, PLXNB2, PLXNB3, PMVK, PODXL, PODXL2, PON2, PON3, PPIB, PPM1B, PPP1R2, PPP1R9B, PPP3R1, PPY, PRCP, PRDX1, PRDX3, PRDX5, PRDX6, PREB, PRELP, PRKAB1, PRKCQ, PRKRA, PROC, PROK1, PRSS2, PRSS27, PRSS8, PRTFDC1, PRTG, PRTN3, PSG1, PSIP1, PSMA1, PSMD9, PSME1, PSPN, PTH1R, PTK7, PTN, PTP4A1, PTPN1, PTPN6, PTPRF, PTPRJ, PTPRM, PTPRS, PTS, PTX3, PVALB, PVR, PXN, QDPR, QPCT, RAB6A, RARRES1, RARRES2, RASA1, RASSF2, RBKS, RCOR1, REG1A, REG3A, REG4, RELT, REN, RET, RETN, RFNG, RGMA, RGMB, RGS8, RIGI, RNASE3, RNF31, ROBO1, ROBO2, ROR1, RP2, RPS6KB1, RRM2B, RSPO1, RSPO3, RTN4R, S100A11, S100A12, S100A16, S100A4, S100P, SAA4, SCAMP3, SCARA5, SCARB2, SCARF1, SCARF2, SCG2, SCGB3A2, SCGN, SCLY, SDC1, SDC4, SELE, SELL, SELP, SELPLG, SEMA3F, SEMA4C, SEMA7A, SEPTIN9, SERPINA12, SERPINA5, SERPINA7, SERPINA9, SERPINB6, SERPINB8, SEZ6L, SEZ6L2, SFRP1, SFTPA1, SFTPD, SH2B3, SH2D1A, SIGLEC1, SIGLEC10, SIGLEC6, SIGLEC7, SIRPB1, SIRT2, SIRT5, SIT1, SKAP1, SLAMF1, SLAMF7, SLAMF8, SLITRK2, SLITRK6, SMAD1, SMOC1, SMOC2, SMPD1, SNAP23, SNAP29, SNCG, SOD1, SOD2, SORCS2, SORT1, SOST, SPARC, SPARCL1, SPINK1, SPINK4, SPINK5, SPINT1, SPINT2, SPOCK1, SPON1, SPON2, SPP1, SPRY2, SRC, SRP14, SRPK2, SSC4D, ST3GAL1, ST6GAL1, STAMBP, STC1, STIP1, STK4, STX16, STX6, STX8, STXBP3, SULT1A1, SULT2A1, SUMF2, TACC3, TACSTD2, TAFA5, TANK, TBCB, TBL1X, TCL1A, TCL1B, TCN2, TDRKH, TEK, TF, TFF2, TFF3, TFPI, TFPI2, TGFA, TGFBI, TGFBR2, TGFBR3, TGM2, THBS2, THBS4, THOP1, THPO, TIE1, TIGAR, TIMD4, TIMP1, TIMP4, TINAGL1, TLR3, TMPRSS15, TMPRSS5, TMSB10, TNC, TNF, TNFAIP8, TNFRSF10A, TNFRSF10B, TNFRSF10C, TNFRSF11A, TNFRSF11B, TNFRSF12A, TNFRSF13B, TNFRSF13C, TNFRSF14, TNFRSF19, TNFRSF1A, TNFRSF1B, TNFRSF21, TNFRSF4, TNFRSF6B, TNFRSF9, TNFSF10, TNFSF11, TNFSF12, TNFSF13, TNFSF13B, TNFSF14, TNNI3, TNR, TNXB, TOP2B, TP53, TPMT, TPP1, TPPP3, TPSAB1, TPT1, TRAF2, TREM1, TREML2, TRIM21, TRIM5, TRRAP, TSHB, TSLP, TUBGCP5, TXLNA, TXNDC15, TXNDC5, TYMP, TYRO3, UBAC1, UBE2F, UMOD, UNC5C, USO1, USP8, VAMP5, VASH1, VASN, VAT1, VCAM1, VCAN, VEGFA, VEGFD, VIM, VMO1, VPS37A, VPS53, VSIG2, VSIG4, VSTM1, VWA1, VWC2, WAS, WASF1, WASF3, WFDC2, WFIKKN1, WFIKKN2, WIF1, WNT9A, WWP2, XCL1, XG, XPNPEP2, YES1, YTHDF3, ZBTB16, ZBTB17
